Paper: PMC8419317 (part 2 of 3)
Source: Rummagene, which extracts columns of genes from supplementary tables. Genes are given as human symbols even where the study used another organism, and not in the table's order.

Column: Table_1.xlsx-Group_B_n_2735-Group_B_DEGs_in_IFN-λ4-GFP_n_2735_receptor-dependent_Sum_of_E_F_G
Caption: +/-≥ 1.5, n=2880; this set was used for further comparative analyses (Figure S2 and **Table S1**)  Click here for additional data file
Genes (1641): AAK1, AARS1, ABCC10, ABCD1, ABHD12B, ABHD14A-ACY1, ABRAXAS1, ACBD7, ACCS, ACHE, ACO1, ACOT7, ACP2, ACR, ACSBG2, ACSL1, ACSL4, ACSL6, ACTL8, ACVR2B, ACY3, ADAM21, ADAM28, ADAM9, ADAMTS14, ADAMTS7, ADAMTS9, ADAMTSL5, ADAR, ADGRA1, ADGRB1, ADGRB2, ADGRE2, ADGRF4, ADGRG3, ADGRL1, ADM2, ADPRH, ADRA1D, AGA, AGAP2, AGBL2, AGR2, AGTR1, AGXT, AHRR, AK7, AKAP14, AKNA, AKR1C2, ALDH1A2, ALDH1L1, ALDH1L2, ALDOC, ALG10, ALOXE3, ALPI, ALPK1, AMOT, ANGPTL1, ANGPTL2, ANGPTL5, ANGPTL6, ANKRD1, ANKRD35, ANLN, ANO2, ANO3, ANO5, ANOS1, ANP32E, ANTXR2, ANXA10, ANXA13, ANXA3, AP5B1, APH1B, APOBEC3G, APOD, APOL3, APOL4, APOL6, AQP12A, AQP12B, AQP3, AQP6, AQP7, AQP8, ARAP2, ARB2A, ARC, AREG, ARHGAP11A, ARHGAP18, ARHGAP24, ARHGAP27, ARHGAP9, ARHGEF19, ARHGEF2, ARHGEF35, ARHGEF5, ARID5B, ARL11, ARLN, ARMH4, ARRDC4, ASB14, ASNS, ASPHD2, ASPM, ASPN, ATAD2, ATAD3C, ATAD5, ATF5, ATF6B, ATG4A, ATP10D, ATP1A3, ATP1B2, ATP2A3, ATP6V0D1, ATP6V1E2, AURKA, AVIL, AVPR1B, AXL, B2M, B3GAT3, B3GNT3, B3GNT8, B4GALNT3, BATF2, BCAS1, BCL11B, BCL2, BCO1, BCO2, BEAN1, BEND6, BEST1, BEX2, BHLHA15, BHLHE40, BHLHE41, BHMT, BICDL2, BIK, BIRC5, BLZF1, BMP4, BNIP3, BNIP3L, BOC, BRI3BP, BRSK1, BST2, BTC, BTN3A1, BTN3A3, BUB1, BUB1B, C10orf143, C12orf57, C12orf60, C17orf67, C18orf32, C18orf54, C1GALT1, C1R, C1S, C1orf210, C20orf202, C22orf15, C2CD2L, C2CD4A, C2CD4D, C3AR1, C3orf62, C4A, C4B, C4orf33, C5AR1, C5AR2, C6, C6orf132, C6orf62, C8orf58, C9orf153, CA14, CABP4, CACHD1, CACNA1H, CACNB1, CACNG4, CALCOCO1, CALCRL, CALY, CAPG, CAPN5, CARD11, CARD9, CARMIL2, CARS1, CASD1, CASP1, CATSPER1, CAV1, CAVIN2, CBLN3, CBS, CC2D1A, CCDC110, CCDC116, CCDC136, CCDC138, CCDC149, CCDC152, CCDC183, CCDC194, CCDC68, CCDC88B, CCL22, CCL25, CCL28, CCNA2, CCNB1, CCNB2, CCNB3, CCND2, CCND3, CCNG1, CCNG2, CCNO, CCNP, CCPG1, CCR1, CD22, CD248, CD274, CD55, CD68, CD74, CD82, CDC42EP5, CDCA7, CDCA7L, CDCA8, CDCP1, CDH1, CDH16, CDHR1, CDK1, CDK18, CDK2AP2, CDKL4, CDKN3, CDX2, CDYL2, CEBPZOS, CENPE, CENPF, CENPH, CENPI, CERS5, CETN3, CETP, CFAP100, CFAP126, CFAP210, CFAP251, CFAP276, CFAP43, CFAP92, CFAP99, CFB, CGN, CGNL1, CHAC1, CHADL, CHCHD10, CHD5, CHEK1, CHPF, CHPF2, CHRDL2, CHRM5, CHRNB2, CHST15, CIDEC, CILP2, CIMAP1B, CIMAP1D, CISH, CITED2, CKB, CLBA1, CLCF1, CLCN4, CLDN11, CLDN23, CLDN3, CLDND2, CLGN, CLN8, CLSTN3, CMPK2, CMTM4, CMTR1, CNBD2, COA6, COBL, COL13A1, COL1A1, COL24A1, COL4A2, COL5A3, COMP, COPE, COX4I2, COXFA4L2, CPA1, CPA4, CPB2, CPEB1, CPED1, CPLANE2, CPLX1, CPLX2, CPM, CPNE8, CPOX, CRABP2, CRACDL, CREB5, CREG2, CRELD1, CRELD2, CRLF2, CRYAA, CSDC2, CSE1L, CSF1, CSF3, CSPG5, CSRNP2, CSRP2, CSTA, CTBS, CTDSPL, CTH, CTHRC1, CTSE, CTSO, CTSS, CTXN1, CXCL5, CXCR4, CYB561, CYB561D1, CYB561D2, CYB5R2, CYLD, CYP11A1, CYP21A2, CYP24A1, CYP26B1, CYP2B6, CYP2J2, CYP4F12, CYP4F2, CYP4V2, DAGLA, DCHS2, DDIT3, DDO, DDX3X, DDX3Y, DDX60, DDX60L, DEF6, DEK, DEPDC1, DGKA, DGKH, DGKQ, DGLUCY, DHFR, DHX58, DISP1, DIXDC1, DKK1, DLG4, DLGAP5, DLX3, DNAH11, DNAH17, DNAH3, DNAJB11, DNAJB13, DNAJB5, DNAJB9, DNAJC10, DNASE2, DPH5, DPYSL2, DPYSL3, DRC12, DRC9, DSC3, DSCAML1, DTX3L, DUSP1, DUSP18, DUSP6, DUSP8, DUT, DYRK3, EBF4, ECE1, ECT2, EDEM1, EDN1, EEF1A1, EEF1A2, EEF1AKMT2, EFCAB8, EFCC1, EGF, EGR1, EGR2, EGR3, EGR4, EHD4, EIF2A, EIF2AK2, EIF2S3, EIF3E, EIF3L, EIF4B, EIF4EBP1, ELF3, ELF4, ELF5, ELFN1, ELMO1, EMID1, EMP1, EMP2, EMP3, ENC1, ENO1, ENOX1, ENPP3, ENTPD8, EPAS1, EPB41L2, EPHA10, EPHB1, EPHB6, EPO, EPS8L1, EPSTI1, ERAP1, ERICH5, ERMP1, ERN1, ERO1B, ERRFI1, ERVMER34-1, ESAM, ESPNL, ETNK2, ETV6, ETV7, EVI5L, EXOC3L1, F2RL1, F7, FAAH, FABP1, FABP5, FADS3, FAM13A, FAM13C, FAM162A, FAM78A, FAM89A, FANCB, FARP1, FBL, FBLN5, FBLN7, FBXL16, FBXO16, FBXO32, FBXO39, FBXO6, FGF21, FHL1, FICD, FILIP1L, FITM2, FKBP11, FLG, FLRT3, FMNL1, FMO5, FNDC11, FNDC4, FOLR1, FOSL1, FOXC1, FOXN2, FOXO1, FOXO6, FOXP2, FRZB, FURIN, FUT1, FUT3, FXR1, FXYD1, FXYD3, FXYD5, FZD4, FZD7, FZD8, G0S2, GABBR1, GABRG1, GADD45B, GADD45G, GAL3ST4, GALNT13, GALNT16, GALNT6, GAPDH, GAREM2, GAS2L3, GATA5, GATD1, GBE1, GBP1, GBP2, GBP3, GBP4, GBP5, GCAT, GCC1, GCM1, GCNA, GCSH, GDNF, GFAP, GFRA3, GFY, GGT6, GIMAP2, GINS4, GJD3, GMFG, GMPPA, GNB4, GNG7, GNPAT, GOLGA8R, GPD1, GPLD1, GPR157, GPR158, GPR161, GPR39, GPR63, GPR68, GPR83, GPRC5A, GPSM3, GPX3, GRAP, GRAPL, GRB10, GRB14, GRIN1, GRIN2D, GRINA, GRIP2, GRN, GSDMA, GSDMB, GSTA1, GTPBP1, GTPBP2, H1-2, H1-3, H1-4, H1-5, H2AC11, H2AC13, H2AC21, H2AC6, H2BC13, H2BC15, H2BC4, H2BC5, H3C13, H3C14, H3C15, H3C4, H4C16, H4C3, H4C8, HABP2, HADH, HAMP, HAP1, HAVCR1, HBA1, HBM, HBQ1, HCAR3, HCST, HDX, HELLS, HELZ2, HEPACAM, HERC5, HERC6, HES2, HES4, HEY1, HEYL, HID1, HILPDA, HIVEP3, HJV, HK1, HK2, HKDC1, HLA-A, HLA-B, HLA-C, HLA-DOB, HLA-DPA1, HLA-E, HLA-F, HLA-G, HM13, HMGCS2, HMGN3, HMMR, HMOX1, HNRNPA1, HNRNPA1L2, HNRNPA1L3, HOXA10, HOXA11, HOXC13, HOXD1, HPRT1, HPSE, HRC, HRK, HRNR, HS3ST3B1, HS3ST5, HSF4, HSH2D, HSPA2, HSPA5, HSPB8, HSPD1, HSPE1, HSPG2, HTRA1, HYI, HYOU1, IARS2, ICAM2, ID1, IER3, IER5L, IFI16, IFI27, IFI27L1, IFI27L2, IFI35, IFI44, IFI44L, IFI6, IFIH1, IFIT1, IFIT2, IFIT3, IFIT5, IFITM1, IFITM2, IFITM3, IFT27, IGF1, IGF2, IGFL4, IGFN1, IGLON5, IGSF9B, IL10RA, IL12RB1, IL15, IL1R1, IL20RB, IL21R, IL22RA1, IL23A, IL23R, IL27, IL2RG, IL3RA, ILDR2, IMPA2, IMPDH2, INAVA, INHA, INHBE, INKA1, INPP5J, INSIG2, IPO5, IPO7, IQCN, IQSEC2, IRF1, IRF9, IRX3, ISG15, ISG20, ISM2, ITGA9, ITGAX, ITGB2, ITGB3BP, JAG2, JAKMIP3, JPH2, KBTBD11, KCNAB1, KCNJ10, KCNK13, KCNK3, KCNK6, KCNMB3, KCNN4, KCNQ1, KCNS1, KCNT1, KCP, KDM4A, KIAA0040, KIAA0513, KIAA1217, KIF11, KIF14, KIF15, KIF18A, KIF1A, KIF20A, KIF20B, KIF21B, KIF26B, KIRREL1, KITLG, KLC3, KLF2, KLHDC7B, KLHL31, KLHL32, KLHL33, KLRC2, KNDC1, KNTC1, KRT17, KRT80, KRTAP2-3, KRTAP3-1, KRTAP5-7, KRTAP5-9, KY, LAIR1, LAIR2, LAMC3, LAMP3, LAP3, LAPTM5, LARP6, LCN2, LDB3, LDHA, LDOC1, LEAP2, LEPR, LGALS3BP, LGALS7, LGALS7B, LGALS9, LGI1, LGI4, LHFPL5, LHX5, LIN7A, LINC02798, LIPA, LMO3, LMTK3, LMX1B, LNPK, LOC400499, LONRF1, LOX, LOXL3, LPAR5, LPAR6, LPIN1, LRATD2, LRCH4, LRP10, LRPPRC, LRRC31, LRTM2, LSM11, LSM5, LSP1, LTA4H, LTBP1, LTBP4, LUZP1, LY6E, LY6G5C, LYSMD2, LYZ, LZTS1, MACROD2, MAD2L1, MAF, MAGEA2B, MALT1, MAN1C1, MAN2B2, MANF, MAP2, MAP3K14, MAP3K8, MAP7, MAPRE3, MARS1, MATN3, MCAM, MCEMP1, MCM2, MCM4, MCM5, MCM6, MDGA1, MDK, MECOM, MED12L, MEIS3, MEP1A, METRNL, MFAP3L, MFAP4, MFSD12, MFSD2A, MFSD6, MGAM2, MGAT2, MICAL1, MID1, MID2, MIOX, MIS18A, MISP, MIXL1, MKX, MLKL, MLNR, MMP11, MMP13, MMP14, MMP20, MMP3, MMP9, MND1, MOB3C, MOCOS, MOGAT1, MORN4, MOV10, MOV10L1, MPC1, MPP3, MPP7, MPPE1, MPPED1, MPZL2, MR1, MRAP2, MREG, MSI1, MSLN, MSRA, MST1, MST1R, MT1F, MT1G, MT1M, MT2A, MTURN, MUC12, MUC20, MUC3A, MUC5AC, MUC5B, MVP, MX1, MX2, MYD88, MYEOV, MYH15, MYH4, MYLIP, MYO15B, MYO18B, MYO1A, MYO1G, MYO5A, MYOF, MYRIP, MZT1, N4BP3, NAGS, NAP1L1, NAPA, NAPSA, NBDY, NCAM1, NCAPG, NCDN, NCF2, NCMAP, NCOA7, NDC1, NECAB2, NET1, NEURL3, NFATC1, NHERF4, NIBAN1, NICOL1, NKD2, NKX2-5, NKX3-2, NLE1, NLRC5, NMI, NMNAT1, NOA1, NOD2, NOS3, NOTCH1, NPDC1, NPHS1, NPIPA1, NPIPA2, NPIPA3, NPIPA5, NPIPA7, NPIPA8, NPIPA9, NPM1, NPNT, NPPB, NPW, NR1I2, NR4A3, NRN1, NRXN2, NSA2, NTNG2, NUB1, NUCB2, NUDT14, NUDT4, NUDT9, NUF2, NUSAP1, NXPH4, OAS1, OAS2, OAS3, OASL, OBSCN, ODAD4, ODAM, OGFR, OLAH, OLFM2, OMD, OMP, ONECUT3, OPRD1, OR2A4, OR2A7, OR52N4, ORAI2, ORC1, OS9, OSBP2, OSBPL5, OSCAR, OVOL2, OXT, OXTR, P2RX1, P2RX5, P2RX7, P2RY2, P2RY6, PABIR3, PAEP, PAG1, PAIP2B, PAK1, PALLD, PAPPA2, PAQR8, PARM1, PARP10, PARP12, PARP14, PARP15, PARP8, PARP9, PARPBP, PARVB, PATL2, PAWR, PBK, PCDH1, PCDH9, PCDHA4, PCDHB10, PCDHB6, PCDHB9, PCDHGA1, PCDHGA11, PCDHGA2, PCDHGA3, PCDHGA4, PCDHGB2, PCED1B, PCK2, PCLAF, PCNX3, PCSK5, PDE4C, PDE4D, PDGFA, PDGFD, PDIA2, PDIA3, PDIA4, PDK1, PDK3, PDLIM7, PDX1, PDZK1IP1, PEAK3, PEAR1, PEG10, PEG3, PERP, PFKFB3, PFKFB4, PGAP1, PGK1, PGLYRP2, PHF11, PHKA2, PHLDA2, PHYHIP, PIAS2, PIK3AP1, PIK3R3, PILRA, PIM1, PIP5KL1, PKD1, PKD2L1, PKHD1, PLA1A, PLA2G1B, PLA2G2A, PLA2G3, PLA2G4C, PLAAT4, PLAC1, PLAC8, PLAUR, PLCB2, PLCG2, PLCH2, PLD1, PLEK2, PLEKHA2, PLEKHA4, PLEKHN1, PLIN2, PLIN5, PLK1, PLK5, PLOD2, PLPP5, PLPP7, PLPPR1, PLPPR2, PLSCR1, PLSCR4, PLXNB3, PMAIP1, PMCH, PML, PNCK, PNMA6A, PNPT1, PNRC1, PODNL1, POFUT4, POLE2, POU5F1, PPFIA2, PPFIA4, PPM1K, PPP1CC, PPP1R14D, PPP1R1A, PPP1R36, PPP1R3C, PPP2R2C, PPP2R5B, PRAF2, PRB3, PRDM16, PRICKLE2, PRIM1, PRKAG2, PRKCE, PRKCH, PRKCQ, PRKD2, PROCR, PRODH, PRPH2, PRR11, PRR29, PRSS16, PRSS23, PRSS8, PSEN2, PSMB10, PSMB8, PSMB9, PSME2, PSORS1C1, PSRC1, PSTPIP2, PTPN22, PTPN7, PTPRN, PTPRO, PTTG1, PYGL, QARS1, RAB11FIP4, RAB19, RAB39B, RAB42, RAB4A, RAB9B, RAD54B, RAP1GAP, RAPGEF3, RAPGEF4, RASAL1, RASGEF1A, RASGRP2, RASGRP3, RASSF2, RBCK1, RBM47, RCN1, RDH16, REC8, REEP1, REEP6, RELB, RENBP, RETNLB, REXO5, RGMA, RGR, RGS19, RHBDD3, RHBDL2, RHOD, RIGI, RIMBP3C, RIMKLA, RIPK1, RIPOR2, RNASE10, RNASEL, RNASET2, RND3, RNF125, RNF144B, RNF187, RNF213, RNF223, RNF31, ROR1, RORA, RORC, RPA3, RPL21, RPL22, RPL3, RPL4, RPL5, RPL7, RPL7A, RPL9, RPLP0, RPS3, RPS3A, RPS6, RPS6KA3, RPS7, RPS8, RRAD, RRAGD, RRM1, RSAD2, RTP3, RTP4, RUFY4, RXRG, S100A11, S100A14, S100A3, S100A4, S100P, S1PR2, S1PR4, SALL4, SAMD9, SAMD9L, SAMHD1, SAP30, SAPCD2, SAT1, SATL1, SCARA3, SCARB2, SCARF2, SCGN, SCN3B, SCN4A, SCN9A, SCTR, SDC3, SDF2L1, SDS, SDSL, SEC16B, SEC61A1, SEL1L3, SELENOM, SELENON, SELL, SEMA3A, SEPTIN5, SERPINA1, SERPINA11, SERPINA12, SERPINA3, SERPINA5, SERPINA7, SERPINB8, SERPING1, SERTAD1, SESN2, SFRP5, SGMS2, SGO2, SGPP2, SGSM1, SH2D5, SH3BGRL3, SH3BP2, SH3TC2, SHBG, SHD, SHFL, SHISA5, SHROOM4, SIL1, SIM2, SIRPA, SKP2, SLC13A2, SLC13A3, SLC15A3, SLC16A10, SLC16A12, SLC16A2, SLC16A6, SLC17A1, SLC17A7, SLC19A3, SLC1A4, SLC1A5, SLC22A10, SLC22A11, SLC22A15, SLC22A31, SLC25A15, SLC25A28, SLC25A3, SLC25A35, SLC25A41, SLC25A6, SLC26A8, SLC2A2, SLC2A3, SLC2A5, SLC2A8, SLC35A4, SLC35B1, SLC35E4, SLC35F1, SLC37A1, SLC37A2, SLC38A10, SLC38A12, SLC38A2, SLC38A4, SLC39A10, SLC48A1, SLC66A1, SLC6A12, SLC6A16, SLC6A8, SLC6A9, SLC7A10, SLC7A11, SLC7A9, SLC8A2, SLC8A3, SLC9A1, SLCO2A1, SLCO4A1, SLF1, SLFN5, SMAD9, SMARCA1, SMCO3, SMIM14, SMPD1, SMPDL3B, SMS, SMTN, SMTNL1, SNAI2, SNPH, SNX20, SNX5, SOCS1, SOHLH1, SORBS1, SP100, SP110, SP140, SP140L, SP6, SPAG4, SPAG8, SPARCL1, SPATA31G1, SPATA6L, SPC24, SPC25, SPDL1, SPINT1, SPMIP8, SPN, SPNS3, SPOCK1, SPP1, SPRY3, SPTLC3, SPX, SRXN1, SSR4, ST6GALNAC4, ST8SIA3, ST8SIA5, STARD5, STAT1, STAT2, STC1, STING1, STMN1, STOX2, STX3, STXBP1, STXBP5L, SULT1B1, SV2A, SYCP3, SYNE1, SYNGAP1, SYPL2, SYT5, SYT8, SYTL1, TACC2, TAP1, TAP2, TAPBP, TAPBPL, TBL1Y, TBX1, TBXA2R, TCIM, TCN2, TDRD7, TEKT2, TENT5A, TERT, TEX12, TEX19, TFDP2, TFRC, TGFB1, TGM5, TH, TICAM1, TIMM8A, TIMP1, TINAG, TINAGL1, TLDC2, TLE2, TLR1, TLR3, TLR6, TLR7, TLX1, TMA7, TMC3, TMED6, TMEM121, TMEM125, TMEM135, TMEM140, TMEM141, TMEM150B, TMEM150C, TMEM151A, TMEM154, TMEM170B, TMEM178A, TMEM200A, TMEM217, TMEM229B, TMEM256, TMEM268, TMEM37, TMEM45A, TMEM54, TMEM59L, TMEM62, TMEM82, TMEM86A, TMEM92, TMEM97, TMIGD2, TMOD1, TMOD2, TMTC2, TNFRSF10D, TNFRSF12A, TNFRSF1B, TNFRSF4, TNFSF10, TNFSF13, TNFSF13B, TNFSF9, TNNI2, TNNI3, TNNT1, TNXB, TOMM20, TOP2A, TOR2A, TPBG, TPD52L1, TPSAB1, TPSG1, TPT1, TPX2, TRANK1, TRAPPC14, TRERF1, TRIB2, TRIB3, TRIM14, TRIM21, TRIM22, TRIM25, TRIM26, TRIM31, TRIM38, TRIM5, TRIM54, TRIM56, TRIM62, TRIM69, TRIM9, TRPM2, TRPM4, TRPV3, TSC22D3, TSHR, TSHZ3, TSKS, TSPAN11, TSPAN15, TSPAN5, TSPYL2, TTBK1, TTC17, TTC39A, TTK, TTLL6, TUBA8, TUBB8B, TUSC3, TYMP, TYMS, UBA7, UBD, UBE2L6, UGT2B10, UGT2B11, UGT2B4, ULBP1, ULBP3, ULK2, UNC119B, UNC13A, UNC5B, UNC93B1, UNCX, UNG, UPK1A, UPK3A, USH1G, USP18, VANGL2, VCAN, VDR, VGF, VGLL3, VLDLR, VNN2, VPS9D1, VSIG2, VSIR, VWA3A, VWA5A, VWA5B2, VXN, WARS1, WDHD1, WDR25, WDR45, WHRN, WNT11, WNT6, WNT7B, WWC3, XAF1, XCL2, XPNPEP3, XRCC2, XRRA1, YARS1, YPEL1, ZAN, ZBP1, ZBTB20, ZBTB42, ZCWPW1, ZDHHC15, ZFHX2, ZFHX4, ZFR2, ZFYVE27, ZG16B, ZIC5, ZMYM1, ZNF35, ZNF385A, ZNF385B, ZNF395, ZNF423, ZNF467, ZNF541, ZNF695, ZNF703, ZNF704, ZNF707, ZNF75D, ZNF763, ZNF785, ZNF804A, ZNFX1, ZSCAN10, ZSCAN23, ZSCAN4, ZWINT

Column: Table_1.xlsx-Group_B_n_2735-Unnamed_1
Caption: +/-≥ 1.5, n=2880; this set was used for further comparative analyses (Figure S2 and **Table S1**)  Click here for additional data file
Genes (1640): AAK1, AARS1, ABCC10, ABCD1, ABHD12B, ABHD14A-ACY1, ABRAXAS1, ACBD7, ACCS, ACHE, ACO1, ACOT7, ACP2, ACR, ACSBG2, ACSL1, ACSL4, ACSL6, ACTL8, ACVR2B, ACY3, ADAM21, ADAM28, ADAM9, ADAMTS14, ADAMTS7, ADAMTS9, ADAMTSL5, ADAR, ADGRA1, ADGRB1, ADGRB2, ADGRE2, ADGRF4, ADGRG3, ADGRL1, ADM2, ADPRH, ADRA1D, AGA, AGAP2, AGBL2, AGR2, AGTR1, AGXT, AHRR, AK7, AKAP14, AKNA, AKR1C2, ALDH1A2, ALDH1L1, ALDH1L2, ALDOC, ALG10, ALOXE3, ALPI, ALPK1, AMOT, ANGPTL1, ANGPTL2, ANGPTL5, ANGPTL6, ANKRD1, ANKRD35, ANLN, ANO2, ANO3, ANO5, ANOS1, ANP32E, ANTXR2, ANXA10, ANXA13, ANXA3, AP5B1, APH1B, APOBEC3G, APOD, APOL3, APOL4, APOL6, AQP12A, AQP12B, AQP3, AQP6, AQP7, AQP8, ARAP2, ARB2A, ARC, AREG, ARHGAP11A, ARHGAP18, ARHGAP24, ARHGAP27, ARHGAP9, ARHGEF19, ARHGEF2, ARHGEF35, ARHGEF5, ARID5B, ARL11, ARLN, ARMH4, ARRDC4, ASB14, ASNS, ASPHD2, ASPM, ASPN, ATAD2, ATAD3C, ATAD5, ATF5, ATF6B, ATG4A, ATP10D, ATP1A3, ATP1B2, ATP2A3, ATP6V0D1, ATP6V1E2, AURKA, AVIL, AVPR1B, AXL, B2M, B3GAT3, B3GNT3, B3GNT8, B4GALNT3, BATF2, BCAS1, BCL11B, BCL2, BCO1, BCO2, BEAN1, BEND6, BEST1, BEX2, BHLHA15, BHLHE40, BHLHE41, BHMT, BICDL2, BIK, BIRC5, BLZF1, BMP4, BNIP3, BNIP3L, BOC, BRI3BP, BRSK1, BST2, BTC, BTN3A1, BTN3A3, BUB1, BUB1B, C10orf143, C12orf57, C12orf60, C17orf67, C18orf32, C18orf54, C1GALT1, C1R, C1S, C1orf210, C20orf202, C22orf15, C2CD2L, C2CD4A, C2CD4D, C3AR1, C3orf62, C4A, C4B, C4orf33, C5AR1, C5AR2, C6, C6orf132, C6orf62, C8orf58, C9orf153, CA14, CABP4, CACHD1, CACNA1H, CACNB1, CACNG4, CALCOCO1, CALCRL, CALY, CAPG, CAPN5, CARD11, CARD9, CARMIL2, CARS1, CASD1, CASP1, CATSPER1, CAV1, CAVIN2, CBLN3, CBS, CC2D1A, CCDC110, CCDC116, CCDC136, CCDC138, CCDC149, CCDC152, CCDC183, CCDC194, CCDC68, CCDC88B, CCL22, CCL25, CCL28, CCNA2, CCNB1, CCNB2, CCNB3, CCND2, CCND3, CCNG1, CCNG2, CCNO, CCNP, CCPG1, CCR1, CD22, CD248, CD274, CD55, CD68, CD74, CD82, CDC42EP5, CDCA7, CDCA7L, CDCA8, CDCP1, CDH1, CDH16, CDHR1, CDK1, CDK18, CDK2AP2, CDKL4, CDKN3, CDX2, CDYL2, CEBPZOS, CENPE, CENPF, CENPH, CENPI, CERS5, CETN3, CETP, CFAP100, CFAP126, CFAP210, CFAP251, CFAP276, CFAP43, CFAP92, CFAP99, CFB, CGN, CGNL1, CHAC1, CHADL, CHCHD10, CHD5, CHEK1, CHPF, CHPF2, CHRDL2, CHRM5, CHRNB2, CHST15, CIDEC, CILP2, CIMAP1B, CIMAP1D, CISH, CITED2, CKB, CLBA1, CLCF1, CLCN4, CLDN11, CLDN23, CLDN3, CLDND2, CLGN, CLN8, CLSTN3, CMPK2, CMTM4, CMTR1, CNBD2, COA6, COBL, COL13A1, COL1A1, COL24A1, COL4A2, COL5A3, COMP, COPE, COX4I2, COXFA4L2, CPA1, CPA4, CPB2, CPEB1, CPED1, CPLANE2, CPLX1, CPLX2, CPM, CPNE8, CPOX, CRABP2, CRACDL, CREB5, CREG2, CRELD1, CRELD2, CRLF2, CRYAA, CSDC2, CSE1L, CSF1, CSF3, CSPG5, CSRNP2, CSRP2, CSTA, CTBS, CTDSPL, CTH, CTHRC1, CTSE, CTSO, CTSS, CTXN1, CXCL5, CXCR4, CYB561, CYB561D1, CYB561D2, CYB5R2, CYLD, CYP11A1, CYP21A2, CYP24A1, CYP26B1, CYP2B6, CYP2J2, CYP4F12, CYP4F2, CYP4V2, DAGLA, DCHS2, DDIT3, DDO, DDX3X, DDX3Y, DDX60, DDX60L, DEF6, DEK, DEPDC1, DGKA, DGKH, DGKQ, DGLUCY, DHFR, DHX58, DISP1, DIXDC1, DKK1, DLG4, DLGAP5, DLX3, DNAH11, DNAH17, DNAH3, DNAJB11, DNAJB13, DNAJB5, DNAJB9, DNAJC10, DNASE2, DPH5, DPYSL2, DPYSL3, DRC12, DRC9, DSC3, DSCAML1, DTX3L, DUSP1, DUSP18, DUSP6, DUSP8, DUT, DYRK3, EBF4, ECE1, ECT2, EDEM1, EDN1, EEF1A1, EEF1A2, EEF1AKMT2, EFCAB8, EFCC1, EGF, EGR1, EGR2, EGR3, EGR4, EHD4, EIF2A, EIF2AK2, EIF2S3, EIF3E, EIF3L, EIF4B, EIF4EBP1, ELF3, ELF4, ELF5, ELFN1, ELMO1, EMID1, EMP1, EMP2, EMP3, ENC1, ENO1, ENOX1, ENPP3, ENTPD8, EPAS1, EPB41L2, EPHA10, EPHB1, EPHB6, EPO, EPS8L1, EPSTI1, ERAP1, ERICH5, ERMP1, ERN1, ERO1B, ERRFI1, ERVMER34-1, ESAM, ESPNL, ETNK2, ETV6, ETV7, EVI5L, EXOC3L1, F2RL1, F7, FAAH, FABP1, FABP5, FADS3, FAM13A, FAM13C, FAM162A, FAM78A, FAM89A, FANCB, FARP1, FBL, FBLN5, FBLN7, FBXL16, FBXO16, FBXO32, FBXO39, FBXO6, FGF21, FHL1, FICD, FILIP1L, FITM2, FKBP11, FLG, FLRT3, FMNL1, FMO5, FNDC11, FNDC4, FOLR1, FOSL1, FOXC1, FOXN2, FOXO1, FOXO6, FOXP2, FRZB, FURIN, FUT1, FUT3, FXR1, FXYD1, FXYD3, FXYD5, FZD4, FZD7, FZD8, G0S2, GABBR1, GABRG1, GADD45B, GADD45G, GAL3ST4, GALNT13, GALNT16, GALNT6, GAPDH, GAREM2, GAS2L3, GATA5, GATD1, GBE1, GBP1, GBP2, GBP3, GBP4, GBP5, GCAT, GCC1, GCM1, GCNA, GCSH, GDNF, GFAP, GFRA3, GFY, GGT6, GIMAP2, GINS4, GJD3, GMFG, GMPPA, GNB4, GNG7, GNPAT, GOLGA8R, GPD1, GPLD1, GPR157, GPR158, GPR161, GPR39, GPR63, GPR68, GPR83, GPRC5A, GPSM3, GPX3, GRAP, GRAPL, GRB10, GRB14, GRIN1, GRIN2D, GRINA, GRIP2, GRN, GSDMA, GSDMB, GSTA1, GTPBP1, GTPBP2, H1-2, H1-3, H1-4, H1-5, H2AC11, H2AC13, H2AC21, H2AC6, H2BC13, H2BC15, H2BC5, H3C13, H3C14, H3C15, H3C4, H4C16, H4C3, H4C8, HABP2, HADH, HAMP, HAP1, HAVCR1, HBA1, HBM, HBQ1, HCAR3, HCST, HDX, HELLS, HELZ2, HEPACAM, HERC5, HERC6, HES2, HES4, HEY1, HEYL, HFE, HID1, HILPDA, HIVEP3, HJV, HK1, HK2, HKDC1, HLA-A, HLA-B, HLA-C, HLA-DOB, HLA-DPA1, HLA-E, HLA-F, HLA-G, HM13, HMGCS2, HMGN3, HMMR, HMOX1, HNRNPA1, HNRNPA1L2, HNRNPA1L3, HOXA10, HOXA11, HOXC13, HOXD1, HPRT1, HPSE, HRC, HRK, HRNR, HS3ST3B1, HS3ST5, HSF4, HSH2D, HSPA2, HSPA5, HSPB8, HSPD1, HSPE1, HSPG2, HTRA1, HYI, HYOU1, IARS2, ICAM2, ID1, IER3, IER5L, IFI16, IFI27, IFI27L1, IFI27L2, IFI35, IFI44, IFI44L, IFI6, IFIH1, IFIT1, IFIT2, IFIT3, IFIT5, IFITM1, IFITM2, IFITM3, IFT27, IGF1, IGF2, IGFL4, IGFN1, IGLON5, IGSF9B, IL10RA, IL12RB1, IL15, IL1R1, IL20RB, IL21R, IL22RA1, IL23A, IL23R, IL27, IL2RG, IL3RA, ILDR2, IMPA2, IMPDH2, INAVA, INHA, INHBE, INKA1, INPP5J, INSIG2, IPO5, IPO7, IQCN, IQSEC2, IRF1, IRF9, IRX3, ISG15, ISG20, ISM2, ITGA9, ITGAX, ITGB2, ITGB3BP, JAG2, JAKMIP3, JPH2, KBTBD11, KCNAB1, KCNJ10, KCNK13, KCNK3, KCNK6, KCNMB3, KCNN4, KCNQ1, KCNS1, KCNT1, KCP, KDM4A, KIAA0040, KIAA0513, KIAA1217, KIF11, KIF14, KIF15, KIF18A, KIF1A, KIF20A, KIF20B, KIF21B, KIF26B, KIRREL1, KITLG, KLC3, KLF2, KLHDC7B, KLHL31, KLHL32, KLHL33, KLRC2, KNDC1, KNTC1, KRT17, KRT80, KRTAP2-3, KRTAP3-1, KRTAP5-7, KRTAP5-9, KY, LAIR1, LAIR2, LAMC3, LAMP3, LAP3, LAPTM5, LARP6, LCN2, LDB3, LDHA, LDOC1, LEAP2, LEPR, LGALS3BP, LGALS7, LGALS7B, LGALS9, LGI1, LGI4, LHFPL5, LHX5, LIN7A, LIPA, LMO3, LMTK3, LMX1B, LNPK, LONRF1, LOX, LOXL3, LPAR5, LPAR6, LPIN1, LRATD2, LRCH4, LRP10, LRPPRC, LRRC31, LRTM2, LSM11, LSM5, LSP1, LTA4H, LTBP1, LTBP4, LUZP1, LY6E, LY6G5C, LYSMD2, LYZ, LZTS1, MACROD2, MAD2L1, MAF, MAGEA2B, MALT1, MAN1C1, MAN2B2, MANF, MAP2, MAP3K14, MAP3K8, MAP7, MAPRE3, MATN3, MCAM, MCEMP1, MCM2, MCM4, MCM5, MCM6, MDGA1, MDK, MECOM, MED12L, MEIS3, MEP1A, METRNL, MFAP3L, MFAP4, MFSD12, MFSD2A, MFSD6, MGAM2, MGAT2, MICAL1, MID1, MID2, MIOX, MIS18A, MISP, MIXL1, MKX, MLKL, MLNR, MMP11, MMP13, MMP14, MMP20, MMP3, MMP9, MND1, MOB3C, MOCOS, MOGAT1, MORN4, MOV10, MOV10L1, MPC1, MPP3, MPP7, MPPE1, MPPED1, MPZL2, MR1, MRAP2, MREG, MSI1, MSLN, MSRA, MST1, MST1R, MT-ND3, MT1F, MT1G, MT1M, MT2A, MTURN, MUC12, MUC20, MUC3A, MUC5AC, MUC5B, MVP, MX1, MX2, MYD88, MYEOV, MYH15, MYH4, MYLIP, MYO15B, MYO18B, MYO1A, MYO1G, MYO5A, MYOF, MYRIP, MZT1, N4BP3, NAGS, NANOGP8, NAP1L1, NAPA, NAPSA, NBDY, NCAM1, NCAPG, NCDN, NCF2, NCMAP, NCOA7, NDC1, NECAB2, NET1, NEURL3, NFATC1, NHERF4, NIBAN1, NICOL1, NKD2, NKX2-5, NKX3-2, NLE1, NLRC5, NMI, NMNAT1, NOA1, NOD2, NOS3, NOTCH1, NPDC1, NPHS1, NPIPA1, NPIPA2, NPIPA3, NPIPA5, NPIPA7, NPIPA8, NPM1, NPNT, NPPB, NPW, NR1I2, NR4A3, NRN1, NRXN2, NSA2, NTNG2, NUB1, NUCB2, NUDT14, NUDT4, NUDT9, NUF2, NUSAP1, NXPH4, OAS1, OAS2, OAS3, OASL, OBSCN, ODAD4, ODAM, OGFR, OLAH, OLFM2, OMD, OMP, ONECUT3, OPRD1, OR2A4, OR2A7, OR52N4, ORAI2, ORC1, OS9, OSBP2, OSBPL5, OSCAR, OVOL2, OXT, OXTR, P2RX1, P2RX5, P2RX7, P2RY2, P2RY6, PABIR3, PAEP, PAG1, PAIP2B, PAK1, PALLD, PAPPA2, PAQR8, PARM1, PARP10, PARP12, PARP14, PARP15, PARP8, PARP9, PARPBP, PARVB, PATL2, PAWR, PBK, PCDH1, PCDH9, PCDHA4, PCDHB10, PCDHB6, PCDHB9, PCDHGA1, PCDHGA11, PCDHGA2, PCDHGA3, PCDHGA4, PCDHGB2, PCED1B, PCK2, PCLAF, PCNX3, PCSK5, PDE4C, PDE4D, PDGFA, PDGFD, PDIA2, PDIA3, PDIA4, PDK1, PDK3, PDLIM7, PDX1, PDZK1IP1, PEAK3, PEAR1, PEG10, PEG3, PERP, PFKFB3, PFKFB4, PGAP1, PGK1, PGLYRP2, PHF11, PHKA2, PHLDA2, PHYHIP, PIAS2, PIK3AP1, PIK3R3, PILRA, PIM1, PIP5KL1, PKD1, PKD2L1, PKHD1, PLA1A, PLA2G1B, PLA2G2A, PLA2G3, PLA2G4C, PLAAT4, PLAC1, PLAC8, PLAUR, PLCB2, PLCG2, PLCH2, PLD1, PLEK2, PLEKHA2, PLEKHA4, PLEKHG7, PLEKHN1, PLIN2, PLIN5, PLK1, PLK5, PLOD2, PLPP5, PLPP7, PLPPR1, PLPPR2, PLSCR1, PLSCR4, PLXNB3, PMAIP1, PMCH, PML, PNCK, PNMA6A, PNPT1, PNRC1, PODNL1, POFUT4, POLE2, POU5F1, PPFIA2, PPFIA4, PPM1K, PPP1CC, PPP1R14D, PPP1R1A, PPP1R36, PPP1R3C, PPP2R2C, PPP2R5B, PRAF2, PRB3, PRDM16, PRICKLE2, PRIM1, PRKAG2, PRKCE, PRKCH, PRKCQ, PRKD2, PROCR, PRODH, PRPH2, PRR11, PRR29, PRSS16, PRSS23, PRSS8, PSEN2, PSMB10, PSMB8, PSMB9, PSME2, PSORS1C1, PSRC1, PSTPIP2, PTPN22, PTPN7, PTPRN, PTPRO, PTTG1, PYGL, RAB11FIP4, RAB19, RAB39B, RAB42, RAB4A, RAB9B, RAD54B, RAP1GAP, RAPGEF3, RAPGEF4, RASAL1, RASGEF1A, RASGRP2, RASGRP3, RASSF2, RBCK1, RBM47, RCN1, RDH16, REC8, REEP1, REEP6, RELB, RENBP, RETNLB, REXO5, RGMA, RGR, RGS19, RHBDD3, RHBDL2, RHOD, RIGI, RIMBP3C, RIMKLA, RIPK1, RIPOR2, RNASE10, RNASEL, RNASET2, RND3, RNF125, RNF144B, RNF187, RNF213, RNF223, RNF31, ROR1, RORA, RORC, RPA3, RPL21, RPL22, RPL3, RPL4, RPL5, RPL7, RPL7A, RPL9, RPLP0, RPS3, RPS3A, RPS6, RPS6KA3, RPS7, RPS8, RRAD, RRAGD, RRM1, RSAD2, RTP3, RTP4, RUFY4, RXRG, S100A11, S100A14, S100A3, S100A4, S100P, S1PR2, S1PR4, SALL4, SAMD9, SAMD9L, SAMHD1, SAP30, SAPCD2, SAT1, SATL1, SCARA3, SCARB2, SCARF2, SCGN, SCN3B, SCN4A, SCN9A, SCTR, SDC3, SDF2L1, SDS, SDSL, SEC16B, SEC61A1, SEL1L3, SELENOM, SELENON, SELL, SEMA3A, SERPINA1, SERPINA11, SERPINA12, SERPINA3, SERPINA5, SERPINA7, SERPINB8, SERPING1, SERTAD1, SESN2, SFRP5, SGMS2, SGO2, SGPP2, SGSM1, SH2D5, SH3BGRL3, SH3BP2, SH3TC2, SHBG, SHD, SHFL, SHISA5, SHROOM4, SIL1, SIM2, SIRPA, SKP2, SLC13A2, SLC13A3, SLC15A3, SLC16A10, SLC16A12, SLC16A2, SLC16A6, SLC17A1, SLC17A7, SLC19A3, SLC1A4, SLC1A5, SLC22A10, SLC22A11, SLC22A15, SLC22A31, SLC25A15, SLC25A28, SLC25A3, SLC25A35, SLC25A41, SLC25A6, SLC26A8, SLC2A2, SLC2A3, SLC2A5, SLC2A8, SLC35A4, SLC35B1, SLC35E4, SLC35F1, SLC37A1, SLC37A2, SLC38A10, SLC38A12, SLC38A2, SLC38A4, SLC39A10, SLC48A1, SLC66A1, SLC6A12, SLC6A16, SLC6A8, SLC6A9, SLC7A10, SLC7A11, SLC7A9, SLC8A2, SLC8A3, SLC9A1, SLCO2A1, SLCO4A1, SLF1, SLFN5, SMAD9, SMARCA1, SMCO3, SMIM14, SMPD1, SMPDL3B, SMS, SMTN, SMTNL1, SNAI2, SNPH, SNX20, SNX5, SOCS1, SOD2, SOHLH1, SORBS1, SP100, SP110, SP140, SP140L, SP6, SPAG4, SPAG8, SPARCL1, SPATA31G1, SPATA6L, SPC24, SPC25, SPDL1, SPINT1, SPMIP8, SPN, SPNS3, SPOCK1, SPP1, SPRY3, SPTLC3, SPX, SRXN1, SSR4, ST6GALNAC4, ST8SIA3, ST8SIA5, STARD5, STAT1, STAT2, STC1, STING1, STMN1, STOX2, STX3, STXBP1, STXBP5L, SULT1B1, SV2A, SYCP3, SYNE1, SYNGAP1, SYPL2, SYT5, SYT8, SYTL1, TACC2, TAP1, TAP2, TAPBP, TAPBPL, TBL1Y, TBX1, TBXA2R, TCIM, TCN2, TDRD7, TEKT2, TENT5A, TERT, TEX12, TEX19, TFDP2, TFRC, TGFB1, TGM5, TH, TICAM1, TIMM8A, TIMP1, TINAG, TINAGL1, TLDC2, TLE2, TLR1, TLR3, TLR6, TLR7, TLX1, TMA7, TMC3, TMC6, TMED6, TMEM121, TMEM125, TMEM135, TMEM140, TMEM141, TMEM150B, TMEM150C, TMEM151A, TMEM154, TMEM170B, TMEM178A, TMEM200A, TMEM217, TMEM229B, TMEM256, TMEM268, TMEM37, TMEM45A, TMEM54, TMEM59L, TMEM62, TMEM82, TMEM86A, TMEM92, TMEM97, TMIGD2, TMOD1, TMOD2, TMTC2, TNFRSF10D, TNFRSF12A, TNFRSF1B, TNFRSF4, TNFSF10, TNFSF13, TNFSF13B, TNFSF9, TNNI2, TNNI3, TNNT1, TNXB, TOMM20, TOP2A, TOR2A, TPBG, TPD52L1, TPSAB1, TPSG1, TPT1, TPX2, TRANK1, TRAPPC14, TRERF1, TRIB2, TRIB3, TRIM14, TRIM21, TRIM22, TRIM25, TRIM26, TRIM31, TRIM38, TRIM5, TRIM54, TRIM56, TRIM62, TRIM69, TRIM9, TRPM2, TRPM4, TRPV3, TSC22D3, TSHR, TSHZ3, TSKS, TSPAN11, TSPAN15, TSPAN5, TSPYL2, TTBK1, TTC17, TTC39A, TTK, TTLL6, TUBA8, TUBB8B, TUSC3, TYMP, TYMS, UBA7, UBD, UBE2L6, UGT2B10, UGT2B11, UGT2B4, ULBP1, ULBP3, ULK2, UNC119B, UNC13A, UNC5B, UNC93B1, UNCX, UNG, UPK1A, UPK3A, USH1G, USP18, VANGL2, VCAN, VDR, VGF, VGLL3, VLDLR, VNN2, VPS9D1, VSIG2, VSIR, VWA3A, VWA5A, VWA5B2, VXN, WARS1, WDHD1, WDR25, WDR45, WHRN, WNT11, WNT6, WNT7B, WWC3, XAF1, XCL2, XPNPEP3, XRCC2, XRRA1, YARS1, YPEL1, ZAN, ZBP1, ZBTB20, ZBTB42, ZCWPW1, ZDHHC15, ZFHX2, ZFHX4, ZFR2, ZFYVE27, ZG16B, ZIC5, ZMYM1, ZNF35, ZNF385A, ZNF385B, ZNF395, ZNF423, ZNF467, ZNF541, ZNF695, ZNF703, ZNF704, ZNF707, ZNF75D, ZNF763, ZNF785, ZNF804A, ZNFX1, ZSCAN10, ZSCAN23, ZSCAN4, ZWINT
